Paper: PMC12832788
Source: Rummagene, which extracts columns of genes from supplementary tables. Genes are given as human symbols even where the study used another organism, and not in the table's order.

Column: fpsyg-16-1675487.nxml-Table_1-Code; fpsyg-16-1675487.nxml-Table_2-Code
Genes (7): CES1 CHST8 CES3 PRTN3 ADM2 TMEM37 CES2
